Paper: PMC11937437
Source: Rummagene, which extracts columns of genes from supplementary tables. Genes are given as human symbols even where the study used another organism, and not in the table's order.

Column: 41467_2025_58309_MOESM3_ESM.xlsx-DEP_analysis-Gene_Symbol
Genes (281): RPL8, CCT5, PARP1, LDHB, HNRNPAB, EEF1A1, ADRM1, TASOR, TUBA1B, SNRNP70, PSMB7, YWHAB, RPL26, HNRNPC, AHNAK2, KIF5B, PPM1G, GC, DSC2, MYH9, RPS27, PRPF3, CUL4B, POLDIP3, RBM28, EGFR, HSPD1, MSH6, LRRFIP1, DDX23, ZC3H4, ACTB, SNRNP200, CCT3, RFC3, NEDD8, NNT, KRT2, ALDOA, NAP1L4, CCT2, CNOT12, VDAC2, LDHA, SRSF6, MCM7, KIFC1, CTR9, TKT, PSMC2, PHB1, MCM2, PRKDC, RPL15, XRCC6, KRT18, RPS27A, CHTOP, RPS15A, ZNF638, RPL13, PRPF6, PPP1R12A, HNRNPR, IK, SYNCRIP, MCM3, SART3, PSMD12, EIF5A, SRRM2, CCAR1, RRP12, EEF2, YLPM1, LMNB1, MSH3, SNRPB, VCP, HNRNPH3, NCAPD2, MKI67, PPP2R1A, PTBP1, KPNA1, HNRNPM, NPM1, MCM5, AKR1B1, PCBP1, YWHAZ, TUBB, ATP5F1A, CHAF1B, TPR, HNRNPUL2, WTAP, PPIA, EMD, MAD1L1, KHDRBS1, RSL1D1, NAT10, REPIN1, PSMA1, FSCN1, HSP90AB1, PSMB6, RPL3, ALB, H2BC18, TFRC, PPP1R10, ARF5, MSN, RPS8, STOM, PRPF19, DDX3X, GPI, DDX39A, ZC3HAV1, RBM15, EFTUD2, FUBP1, RPS5, PRDX4, CCT6A, RPL36A, THOC2, FLNA, SF3A1, EIF4B, RPS2, KAT7, KRT14, CLTC, SYMPK, CTNNBL1, RPL28, KRT7, FKBP4, PSMD8, GAPDH, EIF3H, ATP5MG, PDS5B, BST2, KTN1, HNRNPL, MTA2, DNTTIP2, NUMA1, KRT10, EIF6, PSMC5, RPS4X, RBBP7, ZFP91, PACSIN3, ZC3H14, RPL34, SMC3, RBBP5, PRPF8, G3BP1, DIDO1, HSPA8, EIF4A3, HNRNPA1, IMPDH2, HSPA9, ATP5F1B, KPNB1, DDX17, DYNC1I2, RPL19, VCL, ELAVL1, RUVBL1, MTREX, ZFR, RPL10, ERCC4, RBM39, ATXN2L, RCC1, HNRNPF, RPL27, GALK1, DDX21, KRT9, CPSF7, EIF3B, HTATSF1, KHSRP, TRAFD1, TCP1, HNRNPA2B1, YWHAE, PDLIM7, HDAC2, YWHAQ, VDAC1, S100A6, HNRNPU, CDC5L, SEC16A, POP1, SFPQ, CSRP1, RRBP1, CSNK1A1, TARS1, LMNA, UQCRC1, ATRX, KRT1, UBA1, RPL7A, RPN1, RPS6, FLNB, DDX5, COPZ1, RALY, S100A11, HNRNPD, TRIM28, CSE1L, CFL1, PUF60, ACTA2, RPS3, CKAP4, CCT4, VTN, ARCN1, PRPF4, PDCD4, GATAD2B, SEPTIN9, PCBP2, SON, XRCC5, NONO, DDX50, PLEC, DNMT1, UBAP2, HNRNPH1, PSMA8, PSMD2, SMARCA5, SNW1, CCT7, H2BC12, EEF1D, HTRA1, ADNP, ENO1, LMO7, MAP7, MYL6, ACTN4, CAPG, GTF2I, SMC4, SSRP1, LMNB2, SMARCA4, RPL24, HBD, DDX46, WDR36, ANXA2, PPP1CB, DDX54, PHF14, RPL30, RPL4
